Paper: PMC5937075
Source: Rummagene, which extracts columns of genes from supplementary tables. Genes are given as human symbols even where the study used another organism, and not in the table's order.

Column: ijpr-17-023.nxml--Batch
Caption: the experimental was quadratic and details of the levels as taken are demonstrated in **Table 2**  Details of Variables with levels, compositions and responses of MMEI model formulations provided by Box-Behnken DesignF1F2F3F4F5F6F7F8F9F10F11F12F13F14F15VariablesX1 = Labrafil M 1944 CS (Oil)X2 = Tween 80: Transcutol P (Smix)X3 = % Polycarbophil
Genes (10): ATP5PF, F10, F11, F12, F2, F3, F5, F7, F8, F9
